Gene lists read by software from the paper's tables and supplementary files (Rummagene). Names were converted to human gene symbols, whatever the organism studied; row order is not kept.

Genes (7): CDC42EP3, CHGB, MAP2K6, MAPT, MATK, PAK6, SH3GL2
Column: main.nxml--Gene
Caption: this study has shown seven potential targets for tissue-based LRRK2 interactions and targeted therapeutics. **Table 1**  Synopsis of the 7 LRRK2 specific interactors identified in the studyMAP2K6MATKCDC42EP3MAPTCHGBPAK6SH3GL2

Genes (7): CDC42EP3, CHGB, LRRK2, MAP2K6, MATK, PAK6, SH3GL2
Column: mmc2.xlsx-Sheet2-Gene
Caption: Supplementary Table 2Table of co-expression networks of the 7 interactors identified in the study

Genes (6): CDC42EP3, CHGB, LRRK2, MAP2K6, MATK, SH3GL2
Column: mmc2.xlsx-Sheet2-Gene_Ensembl
Caption: Supplementary Table 2Table of co-expression networks of the 7 interactors identified in the study

Paper: PMC8212912
